Gene lists read by software from the paper's tables and supplementary files (Rummagene). Names were converted to human gene symbols, whatever the organism studied; row order is not kept.

Genes (29): SRXN1 NOX4 GSTZ1 GCLM BCL6 HMOX1 HDAC4 BAG2 AREG MAFF SPINK1 CAT EPX LPO GLA MAFG SQSTM1 MAFK PDLIM1 FOS HSPA1A MEF2C JUN CD55 TXNRD1 IL23R IL6R GCLC TLR8
Column: v1.xml-Table_2-Gene_Name

Paper: PMC5610912
